Gene lists read by software from the paper's tables and supplementary files (Rummagene). Names were converted to human gene symbols, whatever the organism studied; row order is not kept.

Genes (7): AGFG2, AMPH, CLDN11, KRT2, PRKCD, RETSAT, SNCG
Column: aging-17-10-206331-s003.pdf-0-Unnamed_1; aging-17-10-206331-s003.pdf-0-Unnamed_3

Paper: PMC12606970
